Paper: PMC10259485
Gene lists read by software from the paper's tables and supplementary files (Rummagene). Names were converted to human gene symbols, whatever the organism studied; row order is not kept.

Column: elife-83584-fig5-figsupp2-data1.xlsx-Low_transferred_Set_1-Unnamed_1
Caption: to A, three different groups of ~300 genes each of the least transferred mRNAs (**Figure 5—figure supplement 2—source data 1**)  This file contains three lists of low-transferred mRNAs and their transfer-related data used for MEME analysis in Figure 5—figure supplement 2
Genes (300): ABCA1, ABHD13, ACBD4, ADA, ADCY7, ADGRF4, ADPRH, ADRA1B, AGMAT, AGR3, AKIP1, AKT3, ALPK2, AMZ1, ANKRD2, ANKRD44, ANPEP, AQP3, AREG, ARHGAP23, ARHGAP42, ARHGEF39, ASB3, ASNSD1, ATOH8, B9D2, BDNF, BEND6, BET1, BORCS6, C1QL1, C1R, C1RL, C1orf56, C1orf74, C2orf72, CABYR, CAMK1, CAMKK1, CAPG, CAPN5, CBR3, CBX7, CCDC82, CCL2, CD82, CDH2, CDK5R1, CEP170, CEP72, CFAP68, CFH, CGNL1, CHD5, CHST7, CISD3, CLIP2, CNEP1R1, CNPY4, CNTLN, COL27A1, COL4A4, COL4A5, COL6A1, CPTP, CRABP1, CRLS1, CSF1, CTSV, CXCL5, CYB561D2, CYP27B1, CYP4F11, CYP4F3, DAPK2, DCLK2, DDC, DGKG, DHX35, DLX1, DNAH1, DNAH14, DNAJB4, DNAJC27, DNAL1, DOCK10, DPF1, DTNBP1, DUSP28, DYRK3, ENO3, ERICH1, FAHD2B, FAM114A2, FAM13A, FAM216A, FAM43A, FAM76A, FAM81A, FAM89A, FBXO10, FBXO44, FCHO1, FGF12, FGF2, FKBP11, FOXA2, FXYD5, FZD8, GABRA5, GALNT18, GAREM2, GJA1, GJC1, GLDC, GLRX, GLYCTK, GNPDA2, GPR137C, GRAMD1B, GRIN2D, GSDMD, HDHD2, HEATR3, HECW1, HELQ, HEXIM2, HFE, HOXA11, HOXA13, HOXB9, HYCC1, ICAM3, ID4, IFT43, INA, INSL4, IQCH, IQCK, ITPKA, JPH1, JTB, KCNIP4, KIAA0319, KIF12, KIF24, KLHL11, KLHL15, KPTN, KRTCAP3, KYAT3, LDHB, LPAR1, LPCAT2, LRRC20, LRRC46, LRRC73, LRRK2, LRTOMT, LTB4R2, LYSMD4, LZTR1, LZTS3, MATN3, MCPH1, MDFIC, MED11, MED7, MEIS2, MEIS3, MIIP, MMP7, MOK, MRPL39, MRPL45, MSRA, MST1R, MTFP1, MTFR2, MTRF1, NDRG2, NEIL3, NLRP2, NPAT, NR0B1, NR5A2, NT5E, NTAN1, NXN, ONECUT1, ORAI3, OVOL1, P2RY6, PAQR7, PARL, PARVB, PCCA, PCSK1N, PDE3A, PDE4B, PFKFB4, PHLDB3, PIP4P2, PITPNM1, PKP1, PLA2G4A, PLA2R1, PLD1, PNMA2, PPP1R14A, PRPF40B, PRRX1, PSENEN, PTGES, QPCT, RAD51B, RAD54B, RARB, RBM20, RBPMS2, RELB, RGS2, RIN3, RNPC3, ROR1, RPGR, RTTN, RUNX1T1, S100A13, S100A3, S1PR5, SASS6, SCARA5, SDHAF3, SELENOH, SEMA3A, SFRP1, SGK1, SH2B2, SH2D5, SIRT6, SKIDA1, SLC10A7, SLC22A3, SLC22A4, SLC35E4, SLC47A1, SLFN11, SMIM26, SMIM8, SP4, SPATA7, SPRED1, STARD9, STAT4, STRA6, STX2, SYNRG, TAF1A, TBC1D25, TFEB, THAP3, THBD, TIGAR, TM4SF4, TMEM14A, TMEM160, TMEM234, TMLHE, TNK1, TNNT1, TSPAN33, TSPYL5, TTC32, TUBB4A, TUSC1, TXNDC5, UBXN8, UGT1A9, UQCR11, USP9Y, VLDLR, VSIG10L, XKR8, YOD1, ZBTB46, ZDBF2, ZDHHC11, ZDHHC14, ZFHX4, ZFYVE28, ZNF18, ZNF2, ZNF212, ZNF300, ZNF35, ZNF418, ZNF428, ZNF484, ZNF488

Column: elife-83584-fig5-figsupp2-data1.xlsx-Low_transferred_Set_2-Unnamed_1
Genes (288): ABCC4, ACYP1, ADAMTS9, ALDH2, ALG14, ALKBH3, AMH, AMIGO1, AP4S1, ARHGAP44, ARHGEF40, ARL4A, BBIP1, BICC1, BMAL1, BORA, BTN2A1, C10orf88, C15orf40, C1GALT1, C2orf42, C5, CADM1, CALHM2, CAVIN2, CCDC112, CCDC150, CCDC40, CD58, CDK5, CEACAM19, CEACAM6, CEP152, CEP295, CEP41, CEP85L, CLCF1, CLIP4, CLN5, COL1A1, COMMD1, CPLANE2, CRAT, CRLF3, CTNS, CXADR, CYB5D1, CYSTM1, DENND2B, DFFB, DGAT2, DNAJC25, DPCD, DRAM2, DSCC1, DUSP22, DYNC2LI1, DZIP1, EEF1E1, EGFL7, EIF4E3, EIF5A2, EPHA10, ETS1, ETV5, EXOG, F12, F2R, FBLN1, FICD, FRG1, FRS3, FSD1L, FSTL1, FYB1, GADD45G, GEMIN2, GEMIN7, GGT6, GIN1, GKAP1, GLI2, GLMN, GNAI1, GNG11, GPR161, GPR180, GPR68, GPRASP2, GTF2B, GYG2, HDAC5, HIC2, HNF4A, HOMER3, HPF1, HPGD, HSPA13, HTR1D, IGFBP1, IGFBP6, IGSF8, IL20, ING2, INTU, IQCC, IRAK1BP1, IRF7, JCAD, KANK1, KCNF1, KCTD17, KHDRBS3, KIF18B, KIF5C, KRABD4, KREMEN2, KRT86, KSR1, LIN52, LIX1L, LMLN, LRP4, LRRC75B, LSM11, LYN, LYPLAL1, MAGEH1, MAPK7, MAPRE3, MCC, MCM8, MED10, MED30, METTL4, MGAT5B, MITF, MKRN3, MMP17, MOB2, MPHOSPH6, MRPL54, MTMR10, MTX1, MUC5AC, MYCBP, MYLK, NANP, NAPRT, NDUFAF1, NFKBIZ, NHS, NKAIN1, NLRX1, NOXA1, NPR3, NRARP, NRG1, NRG2, NRGN, NTS, NUP62CL, OCEL1, OLFML2A, P3H2, PANX2, PARD3B, PARP16, PCDH17, PCDHA11, PCDHA12, PDIA5, PDK4, PECR, PEX14, PGBD1, PIF1, PKIG, PLIN2, POFUT4, POGLUT1, POLR2L, PPARG, PPP3CC, PRAME, PRIMPOL, PRPH, PTPRM, RAB11FIP5, RAB2B, RAB3IL1, RAD50, RAD52, RBM24, RBM48, REEP6, RP2, RPL17, RRAGB, RRAGC, RTN4R, S100P, SCN9A, SDCCAG8, SERGEF, SERPINB9, SH3PXD2B, SLC16A4, SLC16A5, SLC16A6, SLC25A32, SLC27A3, SLF1, SLIT2, SMARCE1, SMPD3, SNAPC1, SNX7, SOCS3, SP6, SPC24, SPESP1, SPRY2, SRCAP, SRP19, ST6GALNAC2, STOX1, STX1A, SYDE1, SYNPO, SYTL5, TATDN3, TCIM, TCP11L1, TESC, TESMIN, TIPIN, TM9SF1, TMEM156, TMEM53, TMEM63C, TMEM70, TMEM86A, TMEM98, TNFRSF10A, TPGS1, TRIM35, TRIM36, TRIM59, TRIM68, TRIM9, TRMT10A, TRMT6, TTC28, TTLL3, TUB, TWF2, UBOX5, UNC5B, USE1, USP49, VCAN, WDR72, WHAMM, XYLB, ZC3H12C, ZCCHC4, ZFP41, ZIC5, ZNF117, ZNF184, ZNF189, ZNF227, ZNF280D, ZNF446, ZNF449, ZNF532, ZNF548, ZNF567, ZNF570, ZNF628, ZNF70, ZNF764, ZNF792, ZNG1A, ZSCAN21, ZSCAN26, ZSWIM7

Column: elife-83584-fig5-figsupp2-data1.xlsx-Low_transferred_Set_3-Unnamed_1
Genes (299): ABCA7, ABHD17B, ABHD18, ACACB, ACER2, ACOT4, ADAT2, ADGRL2, AGPS, ALKBH4, ANKMY1, ANKRD33B, ANKRD36, ANKRD49, ANOS1, APBB3, APLP1, APOBEC3B, ARHGEF35, ARID3A, ARL16, ASRGL1, ASTE1, ATAD5, ATP10A, AVEN, B4GAT1, BHLHE41, BIN1, BIRC3, BLOC1S5, BORCS5, BTN2A2, C18orf54, C1orf35, CARF, CBS, CCDC121, CCDC15, CCDC167, CCDC88A, CCNJ, CCNO, CDC14B, CDC26, CDC42EP3, CDKN2AIP, CES1, CHST3, CITED4, CLP1, COCH, COL4A1, COL4A2, COQ10A, COX18, CPNE7, CRADD, CRISPLD2, CSGALNACT1, CTU1, CWC25, CYBA, CYP2R1, DAGLB, DDIT3, DENND3, DNASE1L2, DPH6, DSE, DTX3, EDARADD, EEPD1, ETNK2, ETV4, ETV6, EVI5, EXD3, EXO1, EXOSC7, FAH, FAM133A, FAM135A, FANCE, FBXL2, FBXO6, FERMT1, FERRY3, FGFR4, FIBCD1, FLVCR1, FOXO6, FUZ, GFI1, GGT1, GID4, GINS3, GK, GLCCI1, GNB4, GPAT3, GPATCH11, GPR157, GPRC5B, GPX3, GRK5, GTPBP8, HACE1, HAUS2, HAUS8, HAVCR1, HES6, HMGN5, HOXA5, HPDL, HRK, HSCB, HSF2, IFT56, IKZF4, IMPA1, ISY1, ITPRIP, KATNAL1, KCNAB2, KCTD7, KIRREL1, KLF12, LAMB3, LANCL2, LGALSL, LIN28B, LIN7B, LONRF1, LRP1, LRP11, LRRC23, LRRC28, LRRC37B, LRRK1, LTBP2, LUZP2, LYPD3, LYRM4, MAK16, MAP4K2, MAPK11, MED31, MELTF, METAP1D, METTL23, METTL2B, MIPOL1, MLLT11, MMACHC, MNMIP1, MNX1, MON1A, MORN1, MORN2, MRPL40, MTMR9, MYRF, NAT1, NDUFA9, NEXMIF, NFKBIE, NKX3-1, NNMT, NOMO3, NRBF2, NUBPL, OSBP2, PACRGL, PAPOLG, PCLAF, PEX12, PHLDA2, PHLDB2, PHRF1, PKN3, PLAGL1, PLAU, PLCE1, PLD2, PLEKHN1, PLGRKT, PLK3, PLPP5, PMAIP1, PODXL, PPP2R3A, PRADC1, PRKAR2B, PRRG4, PSG9, PSMB8, PYCR2, RAD51, RALGPS1, RASGEF1A, RASSF2, RIOK2, RNF157, RNF223, RPH3AL, RPS6KA5, RUSC2, SAMD9, SAMTOR, SCRN3, SEMA4F, SHQ1, SLC16A3, SLC18B1, SLC25A51, SLC2A6, SLC33A1, SLC35B3, SLC7A7, SLC8B1, SLCO3A1, SLIT3, SMIM3, SNRK, SOCS7, SOX2, SPC25, SPIN2B, SPRY4, SPTBN4, SQOR, SRGN, SRRD, ST3GAL2, STIM1, SYNPO2, TAMM41, TANGO6, TAPBPL, TBC1D24, TBC1D8B, TBP, TEFM, TEX30, THAP1, THSD7A, THTPA, TIGD6, TLE4, TMBIM1, TMBIM4, TMEM216, TMEM242, TNFRSF10D, TOMM40L, TP73, TPRKB, TRAF3IP2, TRAPPC2, TRMT11, TRMT44, TUBB2A, TYW5, UBXN11, UTP15, VAT1L, VGLL3, VPS33A, WDPCP, WDR53, WDR5B, WHRN, XPNPEP3, ZC3H12A, ZC3HC1, ZCCHC7, ZEB2, ZKSCAN4, ZMYM6, ZNF101, ZNF239, ZNF333, ZNF343, ZNF44, ZNF493, ZNF511, ZNF549, ZNF555, ZNF589, ZNF593, ZNF611, ZNF615, ZNF655, ZNF672, ZNF691, ZNF708, ZNF726, ZRANB3

Column: elife-83584-data1.xlsx-Table_3-Unnamed_1
Caption: million reads per sample at an average of 168 million paired-end reads per sample (**Source data 1 - table 1**)  This file contains 10 supplementary tables
Genes (278): AARS1, ACTB, ACTG1, ACTN4, ADAR, AGR2, AHNAK, ANKRD11, ANP32B, ANXA2, APLP2, APP, APPBP2, ATP1A1, ATP2A2, ATP5F1B, BLTP2, BTF3, CALM1, CALR, CANX, CCND1, CCNI, CCT3, CD47, CD63, CDC42BPB, CDH1, CDV3, CENPB, CERS2, CFL1, CLTC, CLU, CNBP, CNOT1, COL3A1, CSDE1, CTNNA1, CTTN, DDB1, DDX17, DDX3X, DSP, DSTN, DYNC1H1, EEF1A1, EEF2, EIF2S3, EIF3A, EIF3B, EIF3E, EIF4A2, EIF4B, EIF4G1, EIF4G2, EIF4H, ENO1, ESR1, EWSR1, FAM120A, FASN, FHL1, FLNA, FLNB, FTH1, FTL, FUS, GANAB, GAPDH, GATA3, GNAS, GRN, GSE1, H2AZ1, H3-3B, HDGF, HDLBP, HIPK1, HMGN1, HMGN2, HNRNPA1, HNRNPC, HNRNPF, HNRNPK, HNRNPM, HNRNPUL1, HSP90AA1, HSP90AB1, HSP90B1, HSPA5, HSPA8, HSPA9, HSPB1, HSPD1, HUWE1, IARS1, IFI6, IGFBP4, ILF3, KIF1C, KPNA2, KPNB1, KRT18, KRT19, KRT8, KRT80, LARP1, MARS1, MAT2A, MAZ, MBTPS1, MCM7, MED13, MRFAP1, MSI2, MTDH, MTHFD2, MYH9, MYL12B, MYL6, MYOF, NAP1L1, NCOA3, NHERF1, NMD3, NONO, NPM1, NQO1, NRAS, NUCKS1, NUCLEOLIN, NUMA1, P4HB, PABPC1, PAPOLA, PCBP1, PCBP2, PGD, PGK1, PIEZO1, PKM, PLEC, PLXNB2, PPIA, PPP3CA, PPT1, PRDX1, PREX1, PRKDC, PRPF8, PRRC2A, PSAP, PSMD6, PTGES3, PTMA, PTPN11, PTPRF, QKI, RAB7A, RAC1, RACK1, RAN, RBMX, RCC2, RHOA, RPL10, RPL10A, RPL11, RPL12, RPL13, RPL13A, RPL14, RPL15, RPL18, RPL18A, RPL19, RPL21, RPL23, RPL23A, RPL24, RPL27A, RPL28, RPL29, RPL3, RPL30, RPL31, RPL32, RPL35, RPL37, RPL37A, RPL39, RPL4, RPL41, RPL5, RPL6, RPL7, RPL7A, RPL8, RPLP0, RPLP1, RPS11, RPS12, RPS13, RPS14, RPS15, RPS16, RPS18, RPS19, RPS2, RPS20, RPS23, RPS24, RPS25, RPS27, RPS27A, RPS29, RPS3, RPS3A, RPS4X, RPS5, RPS6, RPS6KB1, RPS7, RPS8, RPS9, RPSA, SARS1, SCD, SEPTIN9, SERBP1, SET, SF3B1, SF3B3, SLC1A5, SLC25A3, SLC25A5, SLC38A1, SLC38A2, SLC3A2, SLC7A5, SNRNP200, SPTSSB, SQSTM1, SRRM2, STARD10, STAT1, STC2, SYNCRIP, SYTL2, TACSTD2, TFF1, TKT, TMBIM6, TMSB4X, TOP2A, TOP2B, TPI1, TPM4, TPT1, TRIM28, TRIM37, TSKU, TUBA1C, UBA1, UBC, UBE2D3, UBR5, USP32, VCP, XBP1, XPOT, YBX1, YWHAB, YWHAZ, ZFP36L2, ZNF217, ZNF664

Column: elife-83584-data1.xlsx-Table_6-Unnamed_1
Caption: million reads per sample at an average of 168 million paired-end reads per sample (**Source data 1 - table 1**)  This file contains 10 supplementary tables
Genes (11): APOL2, DHRS4L2, GTF2H2C, NBPF10, NBPF14, ZNF43, ZNF680, ZNF718, ZNF726, ZNF816, ZNG1B

Column: elife-83584-data1.xlsx-Table_8-Unnamed_0
Caption: million reads per sample at an average of 168 million paired-end reads per sample (**Source data 1 - table 1**)  This file contains 10 supplementary tables
Genes (68): AIM2, ASPM, ATP8A2, AURKA, BGN, BLM, BUB1, BUB1B, CCNB1, CCNB2, CCNE2, CDC20, CDKN3, CENPA, CENPE, CENPF, CENPU, CEP55, CKS2, COL10A1, COL11A1, COL1A1, COL1A2, COL5A1, COL5A2, DLGAP5, DOP1B, DTL, ESPL1, EZH2, FN1, HMMR, ISG15, KIF11, KIF14, KIF20A, KIF2C, KIF4A, LAMP3, LRRC15, MAD2L1, MELK, MGAT4A, MKI67, NEK2, NID2, NUSAP1, PCLAF, PGF, PRC1, PTTG1, RACGAP1, RGS1, RRM2, RSAD2, SELL, SKIL, SPP1, STAT1, SULF1, TFEC, TNFSF4, TPX2, TRIP13, TTK, UBE2D2, VCAN, ZWINT

Column: elife-83584-data1.xlsx-Table_8-Unnamed_1
Caption: million reads per sample at an average of 168 million paired-end reads per sample (**Source data 1 - table 1**)  This file contains 10 supplementary tables
Genes (90): AFDN, AKT1, AKT2, APC, ARID1A, ARID1B, ASXL1, ATM, ATR, ATRX, AXIN1, BCOR, BRAF, BRCA1, BRCA2, BUB1B, CASP8, CBFB, CBLB, CCND1, CCND3, CCNE1, CDH1, CDK6, CDKN1B, CDKN2A, CDKN2B, CIC, CNOT3, CREBBP, CTCF, CUX1, DNMT3A, ECT2L, EGFR, ERBB2, ERBB3, ERCC4, ESR1, FBXW7, FGFR1, FGFR2, FOXA1, FOXP1, GATA3, GNAS, HRAS, IGF1R, KDM6A, KMT2C, KRAS, MAP2K4, MAP3K1, MDM2, MED23, MEN1, MLH1, MSH2, MYC, NCOR1, NF1, NF2, NOTCH1, NOTCH2, NRAS, PALB2, PBRM1, PDGFRA, PHF6, PIK3CA, PMS2, PRDM1, PREX2, PTEN, RB1, RHOA, RUNX1, SETD2, SF3B1, SMAD4, SMARCA4, SPEN, STAG2, STK11, TBX3, TET2, USP9X, XBP1, ZFP36L1, ZNF217

Column: elife-83584-data1.xlsx-Table_8-Unnamed_4
Caption: million reads per sample at an average of 168 million paired-end reads per sample (**Source data 1 - table 1**)  This file contains 10 supplementary tables
Genes (39): ASPM, ASXL1, BLM, BUB1, BUB1B, CCNB1, CCNB2, CCNE2, CDC20, CENPE, CENPF, CKS2, COL5A1, COL5A2, DTL, ESPL1, EZH2, FN1, HMMR, KIF11, KIF14, KIF20A, KIF2C, KIF4A, MAD2L1, MELK, MKI67, NEK2, PTTG1, RACGAP1, RRM2, SKIL, STAT1, SULF1, TPX2, TRIP13, TTK, UBE2D2, ZWINT

Column: elife-83584-data1.xlsx-Table_8-Unnamed_7
Caption: million reads per sample at an average of 168 million paired-end reads per sample (**Source data 1 - table 1**)  This file contains 10 supplementary tables
Genes (77): AKT1, AKT2, APC, ARID1A, ARID1B, ASXL1, ATM, ATR, ATRX, AXIN1, BCOR, BRAF, BRCA1, BRCA2, BUB1B, CASP8, CBFB, CCND1, CCND3, CDH1, CDK6, CDKN1B, CIC, CNOT3, CREBBP, CTCF, CUX1, DNMT3A, EGFR, ERBB2, ERBB3, ESR1, FBXW7, FGFR1, FGFR2, FOXA1, GATA3, GNAS, HRAS, IGF1R, KDM6A, KRAS, MAP2K4, MAP3K1, MDM2, MEN1, MLH1, MSH2, MYC, NCOR1, NF1, NF2, NOTCH1, NOTCH2, NRAS, PALB2, PBRM1, PHF6, PIK3CA, PIK3R1, PMS2, PTEN, RB1, RHOA, SETD2, SF3B1, SMAD4, SMARCA4, SPEN, STAG2, STK11, TBX3, TET2, USP9X, XBP1, ZFP36L1, ZNF217
